Gene lists read by software from the paper's tables and supplementary files (Rummagene). Names were converted to human gene symbols, whatever the organism studied; row order is not kept.

Genes (7): CCL2 IL18 IL6 IL17A CCL5 LIF IL15
Column: v1.xml-Table_1-Cytokine

Paper: PMC8404686
